Paper: PMC11355958
Source: Rummagene, which extracts columns of genes from supplementary tables. Genes are given as human symbols even where the study used another organism, and not in the table's order.

Column: metabolites-14-00406.nxml-Table_2-Genes
Genes (9): GCK, PTGS2, SLC2A3, IL10, APOE, IL17A, AQP9, TLR2, CYP2R1
